Gene lists read by software from the paper's tables and supplementary files (Rummagene). Names were converted to human gene symbols, whatever the organism studied; row order is not kept.

Genes (44): MNX1 SRBD1 ALDH4A1 BTG1 TMEM176A ZFPM2 ARSB PDCD5 POLR1F RNASEH2B INTS13 ARV1 DMXL1 FSHB ANGPT2 SLC35D2 CCDC6 SLC16A9 DLK1 NKX3-2 WWOX RSU1 RXRG IGF2BP2 PCMTD1 MAP1LC3B ALDH1B1 TNC IFI44 RPUSD4 CLEC1A FCRL6 PLCB1 DCDC1 IFT54 IZUMO4 BTBD16 MEX3C CD209 ARL8B PPRC1 MRPS9 TFAM NRG3
Column: epi-22-0724_table_s3_suppst3.docx-0-Table_S3_The_SNPs_that_associated_with_six_gut_microbial_metabolites_5
Caption: Table S3 shows the SNPs that associated with six gut microbial metabolites  Click here for additional data file

Paper: PMC10233354
